Paper: PMC8081961
Gene lists read by software from the paper's tables and supplementary files (Rummagene). Names were converted to human gene symbols, whatever the organism studied; row order is not kept.

Column: fcell-09-662916.nxml--Genetic_locus
Caption: GI symptoms have been reported in at least eighteen molecularly identified forms of ASD (**Table 1**)  Molecularly-defined forms of ASD with GI symptomsADNPCDKL5CHD8CNTNAP2Dup Chr 15qFOXG1FOXP1KCNQ2MECP2NRXN1PTENSCN1ASCN2ASHANK3SYNGAP1TCF4TSC 1 and 2UBE3A
Genes (16): ADNP CDKL5 CHD8 CNTNAP2 FOXG1 FOXP1 KCNQ2 MECP2 NRXN1 PTEN SCN1A SCN2A SHANK3 SYNGAP1 TCF4 UBE3A
